Source: Rummagene, which extracts columns of genes from supplementary tables. Genes are given as human symbols even where the study used another organism, and not in the table's order.

Genes (7): AGRN, FAM171A2, HAVCR2, LILRA5, MAMSTR, TMEM106B, TNIP1
Column: Table_1.XLSX-SNP_Information-Gene

Paper: PMC10864607
